Paper: PMC5764226
Source: Rummagene, which extracts columns of genes from supplementary tables. Genes are given as human symbols even where the study used another organism, and not in the table's order.

Column: mmc1.xlsx-Results-Unnamed_3
Caption: t-test. Information about proteins identified and quantified in ≥ 2 replicates is provided in **Supplementary Table 1**  Supplementary Table 1Results of SILAC-based quantitative mass spectrometry analysis of COX20FLAG complexes. COX20FLAG complexes were affinity-purified from mitochondria isolated from differentially SILAC-labeled wild-type and COX20FLAG-expressing cells mixed in equal amounts and analyzed by liquid chromatography-mass spectrometry (n = 4). Mass spectrometric raw data were processed using MaxQuant/Andromeda (version 1.4.1.2). For detailed information, see “Materials and methods”. Listed are proteins identified and quantified in ≥ 2 replicates
Genes (485): ABHD10 ACAA2 ACADM ACAT1 ACO2 ACTB ACTBL2 ACTG1 ACTR1A AFG3L2 AGK AIFM1 AK2 ALB ALDH7A1 ALDOA ANXA1 ANXA5 ANXA6 APOO ARG1 ATOH1 ATP1A1 ATP1B3 ATP2A2 ATP5F1A ATP5F1B ATP5F1C ATP5F1D ATP5MK ATP5PD ATP5PF ATP5PO AZGP1 B2M BANF1 BASP1 BCAP31 BCKDHA BCLAF1 BLMH C1QBP C2orf72 CALML5 CALR CALU CANX CAPZA1 CAPZB CASP14 CAT CCT3 CCT8 CDSN CFL1 CHCHD3 CKAP2L CKAP4 CKB CLNS1A CLPB CLTC COA3 COA6 COASY COLGALT1 COX20 COX4I1 COX5A COX5B COX6B1 COX6C COX7A2 COXFA4 CPNE3 CPOX CRYZ CS CST3 CSTA CTSD CYB5R3 CYC1 CYCS DAP3 DCD DCXR DDOST DDX20 DHX30 DLAT DLD DLST DNAJB11 DNAJC11 DSC1 DSG1 DSP ECH1 ECHS1 ECM1 EEF1G EEF2 EIF4A1 EIF4B ENO1 ERH ERO1A ETFA ETFB EZR FABP5 FAM120A FAU FH FLG FLG2 FLNA GADD45GIP1 GANAB GAPDH GATD3 GEMIN2 GEMIN4 GEMIN5 GEMIN6 GGCT GOT2 GPC6 GPD2 GRPEL1 GRSF1 HADH HADHA HADHB HIGD2A HINT2 HNRNPAB HNRNPD HNRNPK HNRNPL HNRNPR HRNR HSD17B10 HSD17B4 HSP90AA1 HSP90AB1 HSP90B1 HSPA1A HSPA5 HSPA8 HSPA9 HSPB1 HSPD1 HSPE1 IARS2 IDH2 IDH3A IDH3B IGF2BP1 IGF2BP2 IGF2BP3 IMMT IRS4 JUP KHDRBS1 KLK5 KNSTRN KPLCE KPRP KRT1 KRT10 KRT14 KRT16 KRT2 KRT23 KRT4 KRT5 KRT6A KRT77 KRT78 KRT80 KRT9 KTN1 LDHA LDHB LGALS3BP LGALS7 LRPPRC LRRC59 LYRM7 LYZ MAP1B MATR3 MCU MDH2 ME2 MICOS13 MIF MRPL1 MRPL10 MRPL11 MRPL13 MRPL14 MRPL15 MRPL16 MRPL17 MRPL18 MRPL19 MRPL2 MRPL20 MRPL21 MRPL22 MRPL23 MRPL24 MRPL28 MRPL3 MRPL30 MRPL32 MRPL37 MRPL38 MRPL39 MRPL4 MRPL40 MRPL41 MRPL43 MRPL44 MRPL46 MRPL47 MRPL48 MRPL49 MRPL50 MRPL53 MRPL54 MRPL9 MRPS10 MRPS11 MRPS14 MRPS15 MRPS16 MRPS17 MRPS18A MRPS18B MRPS2 MRPS21 MRPS22 MRPS23 MRPS24 MRPS25 MRPS26 MRPS27 MRPS28 MRPS30 MRPS31 MRPS33 MRPS34 MRPS35 MRPS5 MRPS6 MRPS7 MRPS9 MT-CO2 MTCH2 MTHFD1L MTHFD2 MTPAP MTX2 MYCBP MYH10 MYH9 MYL6 NAP1L1 NCCRP1 NDUFA10 NDUFA12 NDUFA8 NDUFA9 NDUFAB1 NDUFAF2 NDUFB4 NDUFS1 NDUFS2 NDUFS3 NDUFS5 NDUFS7 NDUFS8 NDUFV1 NDUFV2 NIPSNAP1 NNT OAT OCIAD1 OCIAD2 OGDH OPA1 OXA1L OXCT1 P4HB PABPC1 PABPC4 PDGFA PDHA1 PDHB PDHX PDIA3 PDIA4 PDIA6 PFKFB3 PFN1 PGAM5 PGRMC1 PHB1 PHB2 PIP PITRM1 PKM PKP1 PMPCB PNPT1 POF1B PPIA PPIB PPIF PPM1B PRDX1 PRDX2 PRDX3 PRDX4 PRKAR2A PRKCSH PRMT5 PTBP1 PTCD3 PTMA PYCR2 QKI QPCTL RAB14 RAB5C RAB7A RACK1 RBM10 RCN2 RPL10 RPL10A RPL11 RPL12 RPL13 RPL13A RPL14 RPL15 RPL17 RPL18 RPL18A RPL19 RPL21 RPL24 RPL27 RPL27A RPL28 RPL29 RPL3 RPL30 RPL31 RPL32 RPL34 RPL36 RPL4 RPL5 RPL6 RPL7 RPL7A RPL8 RPL9 RPLP1 RPLP2 RPN1 RPN2 RPS11 RPS13 RPS14 RPS16 RPS18 RPS2 RPS20 RPS23 RPS24 RPS25 RPS28 RPS3 RPS3A RPS4X RPS5 RPS6 RPS7 RPS8 RPS9 S100A14 S100A7 S100A8 S100A9 SAMM50 SBSN SCIN SCO1 SCO2 SCP2 SDHA SDHB SERPINA12 SERPINB12 SERPINH1 SFXN1 SFXN3 SHMT2 SLC1A5 SLC25A1 SLC25A11 SLC25A13 SLC25A24 SLC25A3 SLC25A5 SLC25A6 SLIRP SMN1 SND1 SNRPD1 SNRPD2 SNRPD3 SNRPF SPTAN1 SPTBN1 SRSF3 SRSF7 SSBP1 SSR1 STARD9 STK38 STOML2 STRAP SUCLG1 SUN2 SYNCRIP SYNE2 TFAM TGM1 TGM3 THRAP3 TIMM10 TIMM50 TIMM9 TMED10 TMED2 TMEM177 TMEM33 TMOD3 TMPO TOMM22 TOMM40 TPI1 TRAP1 TRMT10C TUBB8 TUFM TXN TXNDC5 UQCRB UQCRC1 UQCRC2 UQCRH UQCRQ UTS2 VAPA VCP VDAC1 VDAC2 VDAC3 VIM WDR77 WFDC12 YBX1 YME1L1 YWHAB YWHAE YWHAZ
